Paper: PMC7614516
Gene lists read by software from the paper's tables and supplementary files (Rummagene). Names were converted to human gene symbols, whatever the organism studied; row order is not kept.

Column: EMS175159-supplement-Data_file_S1.xlsx-Details-Gene_Symbol
Caption: 200 were shared between hypoxic and normoxic conditions in SF3B1mut samples (Fig 2F & **data files S1&S2**)
Genes (188): AASS, ABCB7, ACP5, ADGRE2, AKR1E2, ANKZF1, ANXA4, APPL2, ARFGAP2, ARHGAP35, ARHGEF12, ARIH1, ASAH1, ASCC2, ASH1L, ASPH, ATP13A2, ATXN2L, AUH, BRD9, BSCL2, BSDC1, C8orf58, CAMTA2, CARD8, CCDC180, CCDC32, CCP110, CD36, CDC16, CDC27, CDC42SE1, CDK11A, CENPK, CEP164, CFAP20DC, CLIP1, CLN5, CLPX, CMPK2, CNDP2, COASY, COPS3, CPLANE1, CSNK2A1, CTR9, DCAF16, DDX17, DDX46, DDX60L, DENND10, DERL2, DHRS4L2, DLG1, DLST, DNAJC27, DTL, DYNLL1, DYRK3, DZIP3, E2F4, EEF1D, EI24, EIF2B4, ERGIC3, EXOSC10, FAM13A, FBXO31, FOXRED1, GCDH, GCLC, GPX3, GRIK5, GSN, GUK1, HADH, HADHA, HADHB, HAX1, HBP1, HDAC11, HLA-A, HLTF, HTT, ICA1, IFI16, IFI6, IL6ST, ITGB1BP1, KPNA5, LETMD1, LMO7, LRRCC1, LTA4H, MAP2K7, MAP3K7, MAP4K4, MAT2B, MCM10, MED16, MED6, METAP1, MPP1, MTHFD2L, MTR, MYNN, MYO18A, MYOF, NAP1L4, NARF, NDUFA10, NDUFA5, NECAP2, NPIPA1, NT5C, NUP88, OSER1, OXA1L, PABIR3, PCMT1, PHF21A, PIGT, PLEKHA4, POC5, POLG, POLR3GL, PPP2R2A, PRKCD, RAB4B, RFC2, RICTOR, RNASEH2B, RPL32, RPL37A, RPLP0, RPRD1A, RWDD3, SCLT1, SERAC1, SERBP1, SHMT2, SLC36A1, SLC38A2, SLC43A3, SMARCC2, SMARCE1, SMG7, SNRPN, SPART, SREBF2, SRSF7, ST3GAL3, STARD3, STEAP3, STIM2, SVIP, TAB3, TAF8, TAL1, TBC1D23, TBC1D32, TGFBR1, TM2D1, TMEM131L, TMEM14C, TMEM214, TNIP1, TRIM33, TRMT2B, TSC2, TSEN2, TSPAN17, UBE2G1, UBXN7, UEVLD, UIMC1, USP34, UXS1, VPS51, WDR48, YWHAH, ZCWPW1, ZER1, ZFAND4, ZNF326, ZNF410, ZNF76, ZSWIM8

Column: EMS175159-supplement-Data_file_S2.xlsx-Sheet1-geneSymbol
Genes (30): AASS, ARFGAP2, ASCC2, ATP13A2, AUH, BRD9, C8orf58, CAMTA2, CCDC180, CEP164, CFAP20DC, CNDP2, EEF1D, FOXRED1, GCLC, GRIK5, GSN, HDAC11, IL6ST, KPNA5, LETMD1, MPP1, PLEKHA4, PPP2R2A, RPRD1A, SHMT2, TMEM214, TRMT2B, YWHAH, ZCWPW1
